Paper: PMC7067863 (part 3 of 5)
Source: Rummagene, which extracts columns of genes from supplementary tables. Genes are given as human symbols even where the study used another organism, and not in the table's order.

Column: 41467_2020_15126_MOESM7_ESM.xlsx-GF_vs_Am-Unnamed_57
Caption: enriched, as well as posttranslational modifications important for epithelial integrity. (Fig. 3a–c, Supplementary Data **4**)  Supplementary Data 4
Genes (13): LPP, RAB31, CCNL2, NPAT, NFAT5, RUFY1, SMAD7, KMT2E, NSD1, RAB13, SLC9A3, JMY, CDC73

Column: 41467_2020_15126_MOESM7_ESM.xlsx-GF_vs_Am-Unnamed_58
Caption: enriched, as well as posttranslational modifications important for epithelial integrity. (Fig. 3a–c, Supplementary Data **4**)  Supplementary Data 4
Genes (13): NFIB, OAS1, SNX2, S100A13, RELB, LGR4, KMT2E, PABPN1, SNRNP70, CDK5RAP1, RAB31, CCT7, MAP3K14

Column: 41467_2020_15126_MOESM7_ESM.xlsx-GF_vs_Am-Unnamed_59
Caption: enriched, as well as posttranslational modifications important for epithelial integrity. (Fig. 3a–c, Supplementary Data **4**)  Supplementary Data 4
Genes (12): RFLNB, MAP3K20, SPTBN1, SCD, PBX1, MAP3K14, CDKN2B, RELB, LGR4, CD72, OAS1, LNX1

Column: 41467_2020_15126_MOESM7_ESM.xlsx-GF_vs_Am-Unnamed_60
Caption: enriched, as well as posttranslational modifications important for epithelial integrity. (Fig. 3a–c, Supplementary Data **4**)  Supplementary Data 4
Genes (12): RPS14, LNX1, PLEKHA7, MET, SHROOM3, MAP3K14, CDS2, CD72, SSB, MAP3K20, PELO, CDC37L1

Column: 41467_2020_15126_MOESM7_ESM.xlsx-GF_vs_Am-Unnamed_61
Caption: enriched, as well as posttranslational modifications important for epithelial integrity. (Fig. 3a–c, Supplementary Data **4**)  Supplementary Data 4
Genes (13): CDC37L1, PIK3C2A, PKD1, MAP3K14, CEBPD, MAT2A, MINK1, MET, TNXB, CDC73, TCF20, RUFY3, PLXNB2

Column: 41467_2020_15126_MOESM7_ESM.xlsx-GF_vs_Am-Unnamed_62
Caption: enriched, as well as posttranslational modifications important for epithelial integrity. (Fig. 3a–c, Supplementary Data **4**)  Supplementary Data 4
Genes (15): POLE3, MINK1, SIPA1L1, TRIM33, PKD1, MMP28, MED6, SLC20A1, CENPP, CDK5RAP1, SCD, CDC73, PLSCR1, MET, TLR2

Column: 41467_2020_15126_MOESM7_ESM.xlsx-GF_vs_Am-Unnamed_63
Caption: enriched, as well as posttranslational modifications important for epithelial integrity. (Fig. 3a–c, Supplementary Data **4**)  Supplementary Data 4
Genes (14): MET, PPP1R15A, SEC16A, PLA2G3, PPP2CA, CDK5RAP1, TRIP12, SLC9A3, MINK1, TOMM70, MUC2, CEP350, CDKN2B, SLC26A1

Column: 41467_2020_15126_MOESM7_ESM.xlsx-GF_vs_Am-Unnamed_64
Caption: enriched, as well as posttranslational modifications important for epithelial integrity. (Fig. 3a–c, Supplementary Data **4**)  Supplementary Data 4
Genes (13): SNX2, UHRF1, SLC2A1, CDKN2B, MUC2, MYLK, PLEKHA7, PPP2CA, PTPRJ, CHD9, CDS2, SHROOM3, TXNL4A

Column: 41467_2020_15126_MOESM7_ESM.xlsx-GF_vs_Am-Unnamed_65
Caption: enriched, as well as posttranslational modifications important for epithelial integrity. (Fig. 3a–c, Supplementary Data **4**)  Supplementary Data 4
Genes (13): RELB, SLC39A1, CEBPD, CDS2, CHFR, PQBP1, PLXNB2, MUC2, MYLK, UBE2Z, ZBTB20, SIPA1L1, MYO5B

Column: 41467_2020_15126_MOESM7_ESM.xlsx-GF_vs_Am-Unnamed_66
Caption: enriched, as well as posttranslational modifications important for epithelial integrity. (Fig. 3a–c, Supplementary Data **4**)  Supplementary Data 4
Genes (13): ZNF830, NCOR1, CEBPD, RAB27A, RIF1, SLC9A3, CHGA, PPP2CA, UPF3B, MYO5B, CENPP, SLC6A6, SPTBN1

Column: 41467_2020_15126_MOESM7_ESM.xlsx-GF_vs_Am-Unnamed_67
Caption: enriched, as well as posttranslational modifications important for epithelial integrity. (Fig. 3a–c, Supplementary Data **4**)  Supplementary Data 4
Genes (12): CENPP, CEP350, RRM1, SLC9A3, PQBP1, CLCN3, SMAD7, MYLK, VWF, NFIB, SSH2, RBM5

Column: 41467_2020_15126_MOESM7_ESM.xlsx-GF_vs_Am-Unnamed_68
Caption: enriched, as well as posttranslational modifications important for epithelial integrity. (Fig. 3a–c, Supplementary Data **4**)  Supplementary Data 4
Genes (11): ST14, WNK1, CHD9, SATB2, SYN3, CEP350, CLINT1, NR5A2, RCOR1, SNX2, PTPRJ

Column: 41467_2020_15126_MOESM7_ESM.xlsx-GF_vs_Am-Unnamed_69
Caption: enriched, as well as posttranslational modifications important for epithelial integrity. (Fig. 3a–c, Supplementary Data **4**)  Supplementary Data 4
Genes (10): SETD2, RELB, SYTL2, CHFR, ZBP1, CHD9, CLTB, RAB13, SPTBN1, PBX1

Column: 41467_2020_15126_MOESM7_ESM.xlsx-GF_vs_Am-Unnamed_70
Caption: enriched, as well as posttranslational modifications important for epithelial integrity. (Fig. 3a–c, Supplementary Data **4**)  Supplementary Data 4
Genes (12): SSH2, COL6A3, NCOR1, SHROOM3, TIMP3, ZCCHC17, RIF1, TARDBP, CHGA, RAB27A, PFKP, CHFR

Column: 41467_2020_15126_MOESM7_ESM.xlsx-GF_vs_Am-Unnamed_71
Caption: enriched, as well as posttranslational modifications important for epithelial integrity. (Fig. 3a–c, Supplementary Data **4**)  Supplementary Data 4
Genes (12): COLEC12, CLCN3, NECTIN2, NFAT5, RPS14, SLC2A1, NFIB, TLR2, CHGA, RAB31, ST14, PIK3C2A

Column: 41467_2020_15126_MOESM7_ESM.xlsx-GF_vs_Am-Unnamed_72
Caption: enriched, as well as posttranslational modifications important for epithelial integrity. (Fig. 3a–c, Supplementary Data **4**)  Supplementary Data 4
Genes (12): CLINT1, COX19, RELB, NR5A2, CLCN3, SYTL2, PKD1, UPF3B, SMAD7, NFAT5, RPS23, TNFRSF13C

Column: 41467_2020_15126_MOESM7_ESM.xlsx-GF_vs_Am-Unnamed_73
Caption: enriched, as well as posttranslational modifications important for epithelial integrity. (Fig. 3a–c, Supplementary Data **4**)  Supplementary Data 4
Genes (11): PLA2G3, SPTBN1, SATB2, PBX1, CLINT1, CPEB4, WNK1, CLTB, TARDBP, RFLNB, NFIB

Column: 41467_2020_15126_MOESM7_ESM.xlsx-GF_vs_Am-Unnamed_74
Caption: enriched, as well as posttranslational modifications important for epithelial integrity. (Fig. 3a–c, Supplementary Data **4**)  Supplementary Data 4
Genes (13): PIGR, TIMP3, PLSCR1, VSTM5, CSPG4, NOC2L, CMTM4, RIF1, SSB, SETD2, CLTB, PFKP, YTHDC1

Column: 41467_2020_15126_MOESM7_ESM.xlsx-GF_vs_Am-Unnamed_75
Caption: enriched, as well as posttranslational modifications important for epithelial integrity. (Fig. 3a–c, Supplementary Data **4**)  Supplementary Data 4
Genes (11): TLR2, RPS14, VWF, NR5A2, STON2, PLXNB2, COL6A3, ZBTB20, CTDSP2, CMTM4, PIK3C2A

Column: 41467_2020_15126_MOESM7_ESM.xlsx-GF_vs_Am-Unnamed_76
Caption: enriched, as well as posttranslational modifications important for epithelial integrity. (Fig. 3a–c, Supplementary Data **4**)  Supplementary Data 4
Genes (11): CTH, TOGARAM1, ZC3H11A, COL6A3, PPP2CA, RUFY3, PKD1, NSD1, COLEC12, TIMP3, SLC20A1

Column: 41467_2020_15126_MOESM7_ESM.xlsx-GF_vs_Am-Unnamed_77
Caption: enriched, as well as posttranslational modifications important for epithelial integrity. (Fig. 3a–c, Supplementary Data **4**)  Supplementary Data 4
Genes (9): PQBP1, CTPS2, SCD, COLEC12, TLR2, OAS1, PLA2G3, SMAD7, COX19

Column: 41467_2020_15126_MOESM7_ESM.xlsx-GF_vs_Am-Unnamed_78
Caption: enriched, as well as posttranslational modifications important for epithelial integrity. (Fig. 3a–c, Supplementary Data **4**)  Supplementary Data 4
Genes (10): COX19, PLXNB2, SMCR8, PRKD3, PBX1, CPEB4, SEC16A, TMEM144, VSTM5, CTR9

Column: 41467_2020_15126_MOESM7_ESM.xlsx-GF_vs_Am-Unnamed_79
Caption: enriched, as well as posttranslational modifications important for epithelial integrity. (Fig. 3a–c, Supplementary Data **4**)  Supplementary Data 4
Genes (11): VWF, PGAP6, SSB, PTPRJ, PIGR, CPEB4, PPP1R15A, PPP2CA, CSPG4, CYC1, SHROOM3

Column: 41467_2020_15126_MOESM7_ESM.xlsx-GF_vs_Am-Unnamed_80
Caption: enriched, as well as posttranslational modifications important for epithelial integrity. (Fig. 3a–c, Supplementary Data **4**)  Supplementary Data 4
Genes (9): STK40, CSPG4, CTDSP2, TNFRSF13C, CYP2J2, PQBP1, PKD1, RAB13, PRKD3

Column: 41467_2020_15126_MOESM7_ESM.xlsx-GF_vs_Am-Unnamed_81
Caption: enriched, as well as posttranslational modifications important for epithelial integrity. (Fig. 3a–c, Supplementary Data **4**)  Supplementary Data 4
Genes (10): RABL6, DCHS1, PRKD3, CTH, TARDBP, SIPA1L1, CTDSP2, PTPRJ, TNXB, PLEKHA7

Column: 41467_2020_15126_MOESM7_ESM.xlsx-GF_vs_Am-Unnamed_82
Caption: enriched, as well as posttranslational modifications important for epithelial integrity. (Fig. 3a–c, Supplementary Data **4**)  Supplementary Data 4
Genes (10): SLC2A1, DCTN4, CTH, CTPS2, PLSCR1, PTPRJ, RBM5, RAB13, TCF20, TP53RK

Column: 41467_2020_15126_MOESM7_ESM.xlsx-GF_vs_Am-Unnamed_83
Caption: enriched, as well as posttranslational modifications important for epithelial integrity. (Fig. 3a–c, Supplementary Data **4**)  Supplementary Data 4
Genes (9): CTR9, TIMP3, RAB27A, RAB13, RELB, PPP1R15A, DDX10, SMAD7, CTPS2

Column: 41467_2020_15126_MOESM7_ESM.xlsx-GF_vs_Am-Unnamed_84
Caption: enriched, as well as posttranslational modifications important for epithelial integrity. (Fig. 3a–c, Supplementary Data **4**)  Supplementary Data 4
Genes (10): TRIP12, PPP2CA, RABL6, CYC1, DHX8, RPS14, TLR2, CTR9, RBP1, SNX2

Column: 41467_2020_15126_MOESM7_ESM.xlsx-GF_vs_Am-Unnamed_85
Caption: enriched, as well as posttranslational modifications important for epithelial integrity. (Fig. 3a–c, Supplementary Data **4**)  Supplementary Data 4
Genes (10): RELB, CYC1, RBM5, PQBP1, CYP2J2, TNRC6A, VWF, SPTBN1, DMBT1, RRM1

Column: 41467_2020_15126_MOESM7_ESM.xlsx-GF_vs_Am-Unnamed_86
Caption: enriched, as well as posttranslational modifications important for epithelial integrity. (Fig. 3a–c, Supplementary Data **4**)  Supplementary Data 4
Genes (10): SSH2, RELB, RUFY3, TRIM33, ZNF462, DSG2, CYP2J2, DCBLD1, PRKD3, RNF43

Column: 41467_2020_15126_MOESM7_ESM.xlsx-GF_vs_Am-Unnamed_87
Caption: enriched, as well as posttranslational modifications important for epithelial integrity. (Fig. 3a–c, Supplementary Data **4**)  Supplementary Data 4
Genes (10): DCHS1, SATB2, DCBLD1, ST14, ZNF638, UBE2D3, RAB27A, RRM1, DYNLT1, RPS14

Column: 41467_2020_15126_MOESM7_ESM.xlsx-GF_vs_Am-Unnamed_88
Caption: enriched, as well as posttranslational modifications important for epithelial integrity. (Fig. 3a–c, Supplementary Data **4**)  Supplementary Data 4
Genes (9): RABL6, RUFY3, SCD, UHRF1, RRM1, DCHS1, DCTN4, DYRK2, TIMP3

Column: 41467_2020_15126_MOESM7_ESM.xlsx-GF_vs_Am-Unnamed_89
Caption: enriched, as well as posttranslational modifications important for epithelial integrity. (Fig. 3a–c, Supplementary Data **4**)  Supplementary Data 4
Genes (8): EBP, UNC45A, DDX10, SIPA1L1, RBM5, TLR2, DCTN4, RUFY3

Column: 41467_2020_15126_MOESM7_ESM.xlsx-GF_vs_Am-Unnamed_90
Caption: enriched, as well as posttranslational modifications important for epithelial integrity. (Fig. 3a–c, Supplementary Data **4**)  Supplementary Data 4
Genes (8): TOGARAM1, DHX8, DDX10, SLC20A1, USF1, EDN3, SATB2, RELB

Column: 41467_2020_15126_MOESM7_ESM.xlsx-GF_vs_Am-Unnamed_91
Caption: enriched, as well as posttranslational modifications important for epithelial integrity. (Fig. 3a–c, Supplementary Data **4**)  Supplementary Data 4
Genes (8): SLC2A1, DMBT1, DHX8, SETD2, EFNA3, REV3L, SCD, VPS72

Column: 41467_2020_15126_MOESM7_ESM.xlsx-GF_vs_Am-Unnamed_92
Caption: enriched, as well as posttranslational modifications important for epithelial integrity. (Fig. 3a–c, Supplementary Data **4**)  Supplementary Data 4
Genes (9): SMAD7, DMBT1, RPS14, SLC2A1, ZBED6, USF1, EIF3A, DSG2, SIPA1L1

Column: 41467_2020_15126_MOESM7_ESM.xlsx-GF_vs_Am-Unnamed_93
Caption: enriched, as well as posttranslational modifications important for epithelial integrity. (Fig. 3a–c, Supplementary Data **4**)  Supplementary Data 4
Genes (9): DSG2, SMAD7, EIF4G2, DYNLT1, SLC20A1, SPTBN1, ZBP1, RRM1, VSTM5

Column: 41467_2020_15126_MOESM7_ESM.xlsx-GF_vs_Am-Unnamed_94
Caption: enriched, as well as posttranslational modifications important for epithelial integrity. (Fig. 3a–c, Supplementary Data **4**)  Supplementary Data 4
Genes (6): SLC2A1, SSB, ZBTB20, DYRK2, EPHB3, VWF

Column: 41467_2020_15126_MOESM7_ESM.xlsx-GF_vs_Am-Unnamed_95
Caption: enriched, as well as posttranslational modifications important for epithelial integrity. (Fig. 3a–c, Supplementary Data **4**)  Supplementary Data 4
Genes (8): ERCC3, DYNLT1, SSH2, SATB2, EBP, SMAD7, TARDBP, ZBTB33

Column: 41467_2020_15126_MOESM7_ESM.xlsx-GF_vs_Am-Unnamed_96
Caption: enriched, as well as posttranslational modifications important for epithelial integrity. (Fig. 3a–c, Supplementary Data **4**)  Supplementary Data 4
Genes (8): EDN3, ST14, SCD, DYRK2, TIMP3, ESF1, ZBTB38, SPTBN1

Column: 41467_2020_15126_MOESM7_ESM.xlsx-GF_vs_Am-Unnamed_97
Caption: enriched, as well as posttranslational modifications important for epithelial integrity. (Fig. 3a–c, Supplementary Data **4**)  Supplementary Data 4
Genes (8): TLR2, EBP, ZNF462, ESYT2, SHISA5, EFNA3, SSB, TARDBP

Column: 41467_2020_15126_MOESM7_ESM.xlsx-GF_vs_Am-Unnamed_98
Caption: enriched, as well as posttranslational modifications important for epithelial integrity. (Fig. 3a–c, Supplementary Data **4**)  Supplementary Data 4
Genes (6): TNFRSF13C, EIF3A, EXOC1, EDN3, TARDBP, TIMP3

Column: 41467_2020_15126_MOESM7_ESM.xlsx-GF_vs_Am-Unnamed_99
Caption: enriched, as well as posttranslational modifications important for epithelial integrity. (Fig. 3a–c, Supplementary Data **4**)  Supplementary Data 4
Genes (7): SLC20A1, TNXB, EIF4G2, EXOC3, TIMP3, TLR2, EFNA3

Column: 41467_2020_15126_MOESM7_ESM.xlsx-GF_vs_Am-Unnamed_100
Caption: enriched, as well as posttranslational modifications important for epithelial integrity. (Fig. 3a–c, Supplementary Data **4**)  Supplementary Data 4
Genes (6): FAM20B, EIF3A, EIF6, SLC26A1, TP53RK, TLR2

Column: 41467_2020_15126_MOESM7_ESM.xlsx-GF_vs_Am-Unnamed_101
Caption: enriched, as well as posttranslational modifications important for epithelial integrity. (Fig. 3a–c, Supplementary Data **4**)  Supplementary Data 4
Genes (6): TRIM33, SLC2A1, EIF4G2, EPHB3, FARP2, TNFRSF13C

Column: 41467_2020_15126_MOESM7_ESM.xlsx-GF_vs_Am-Unnamed_102
Caption: enriched, as well as posttranslational modifications important for epithelial integrity. (Fig. 3a–c, Supplementary Data **4**)  Supplementary Data 4
Genes (7): SLC6A6, EIF6, UBE2D3, FASTKD5, TRIM39, ERCC3, TNXB

Column: 41467_2020_15126_MOESM7_ESM.xlsx-GF_vs_Am-Unnamed_103
Caption: enriched, as well as posttranslational modifications important for epithelial integrity. (Fig. 3a–c, Supplementary Data **4**)  Supplementary Data 4
Genes (7): ERP29, VSTM5, TSPYL2, FBXW7, TP53RK, SMAD7, EPHB3

Column: 41467_2020_15126_MOESM7_ESM.xlsx-GF_vs_Am-Unnamed_104
Caption: enriched, as well as posttranslational modifications important for epithelial integrity. (Fig. 3a–c, Supplementary Data **4**)  Supplementary Data 4
Genes (7): FGFR2, UBE2D3, ESF1, VWF, TRIM33, ERCC3, SPRR1A

Column: 41467_2020_15126_MOESM7_ESM.xlsx-GF_vs_Am-Unnamed_105
Caption: enriched, as well as posttranslational modifications important for epithelial integrity. (Fig. 3a–c, Supplementary Data **4**)  Supplementary Data 4
Genes (7): ERP29, ESYT2, TRIM39, UHRF1, SPTBN1, FHDC1, WNK1

Column: 41467_2020_15126_MOESM7_ESM.xlsx-GF_vs_Am-Unnamed_106
Caption: enriched, as well as posttranslational modifications important for epithelial integrity. (Fig. 3a–c, Supplementary Data **4**)  Supplementary Data 4
Genes (5): SSB, TSPYL2, UPF3B, EXOC1, ESF1

Column: 41467_2020_15126_MOESM7_ESM.xlsx-GF_vs_Am-Unnamed_107
Caption: enriched, as well as posttranslational modifications important for epithelial integrity. (Fig. 3a–c, Supplementary Data **4**)  Supplementary Data 4
Genes (6): EXOC3, FLNB, ESYT2, USF1, UBE2D3, ST14

Column: 41467_2020_15126_MOESM7_ESM.xlsx-GF_vs_Am-Unnamed_108
Caption: enriched, as well as posttranslational modifications important for epithelial integrity. (Fig. 3a–c, Supplementary Data **4**)  Supplementary Data 4
Genes (6): UHRF1, EXOC1, FLOT1, FAM20B, STK40, VSTM5

Column: 41467_2020_15126_MOESM7_ESM.xlsx-GF_vs_Am-Unnamed_109
Caption: enriched, as well as posttranslational modifications important for epithelial integrity. (Fig. 3a–c, Supplementary Data **4**)  Supplementary Data 4
Genes (6): SVIL, EXOC3, FLT3LG, FARP2, UPF3B, ZBED6

Column: 41467_2020_15126_MOESM7_ESM.xlsx-GF_vs_Am-Unnamed_110
Caption: enriched, as well as posttranslational modifications important for epithelial integrity. (Fig. 3a–c, Supplementary Data **4**)  Supplementary Data 4
Genes (6): TARDBP, ZBTB20, FNIP1, VSTM5, FAM20B, FASTKD5

Column: 41467_2020_15126_MOESM7_ESM.xlsx-GF_vs_Am-Unnamed_111
Caption: enriched, as well as posttranslational modifications important for epithelial integrity. (Fig. 3a–c, Supplementary Data **4**)  Supplementary Data 4
Genes (5): ZBED6, THAP12, FARP2, FBXW7, FRYL

Column: 41467_2020_15126_MOESM7_ESM.xlsx-GF_vs_Am-Unnamed_112
Caption: enriched, as well as posttranslational modifications important for epithelial integrity. (Fig. 3a–c, Supplementary Data **4**)  Supplementary Data 4
Genes (5): FASTKD5, TIMP3, FTSJ3, ZBTB20, FGFR2

Column: 41467_2020_15126_MOESM7_ESM.xlsx-GF_vs_Lp-Unnamed_2
Caption: enriched, as well as posttranslational modifications important for epithelial integrity. (Fig. 3a–c, Supplementary Data **4**)  Supplementary Data 4
Genes (15): CBL, ABCA12, DCAF1, ABR, APC, ADAM10, MYC, ADCY6, MSN, ANPEP, ABCC10, ABAT, AFDN, ABHD2, APOB

Column: 41467_2020_15126_MOESM7_ESM.xlsx-GF_vs_Lp-Unnamed_3
Caption: enriched, as well as posttranslational modifications important for epithelial integrity. (Fig. 3a–c, Supplementary Data **4**)  Supplementary Data 4
Genes (19): ABCC10, SLC16A1, RAC1, ANKLE2, ACSL5, AKAP13, ENTPD5, ABCA12, LIPE, BID, ABHD2, ABR, AFG3L2, ADAM10, KITLG, ANK3, AFDN, AFF1, AP3D1

Column: 41467_2020_15126_MOESM7_ESM.xlsx-GF_vs_Lp-Unnamed_4
Caption: enriched, as well as posttranslational modifications important for epithelial integrity. (Fig. 3a–c, Supplementary Data **4**)  Supplementary Data 4
Genes (17): ARCN1, FGFR2, NCOA2, ABCC10, ADCY5, AFF4, ARHGAP32, ADCY6, AKAP13, CASP8AP2, MALRD1, CDAN1, APC, AFG3L2, ADAM10, ANK3, ACSL5

Column: 41467_2020_15126_MOESM7_ESM.xlsx-GF_vs_Lp-Unnamed_5
Caption: enriched, as well as posttranslational modifications important for epithelial integrity. (Fig. 3a–c, Supplementary Data **4**)  Supplementary Data 4
Genes (18): DCHS1, ALPP, ATP7A, ABHD2, AFF1, MED13, AGO2, ADCY5, ARHGAP35, AKAP13, ADAM10, GAPVD1, NR3C1, ADCY6, AFDN, ANKLE2, CEBPD, ACSL5

Column: 41467_2020_15126_MOESM7_ESM.xlsx-GF_vs_Lp-Unnamed_6
Caption: enriched, as well as posttranslational modifications important for epithelial integrity. (Fig. 3a–c, Supplementary Data **4**)  Supplementary Data 4
Genes (17): ARHGAP5, NCOA2, ADCY5, AFG3L2, ARCN1, ANO1, AKAP13, ANK3, AHNAK, ABR, PIK3C2A, CBL, AGO2, CIZ1, GNA11, DPP10, AFDN

Column: 41467_2020_15126_MOESM7_ESM.xlsx-GF_vs_Lp-Unnamed_7
Caption: enriched, as well as posttranslational modifications important for epithelial integrity. (Fig. 3a–c, Supplementary Data **4**)  Supplementary Data 4
Genes (20): AKAP13, RAC1, AKAP11, ARCN1, BID, ANK3, AHNAK, NCOR1, LIPE, ARID2, CHD3, AFF1, ARRB1, LRBA, DCAF1, ADCY6, AGO2, ACSF2, ARAP1, APC

Column: 41467_2020_15126_MOESM7_ESM.xlsx-GF_vs_Lp-Unnamed_8
Caption: enriched, as well as posttranslational modifications important for epithelial integrity. (Fig. 3a–c, Supplementary Data **4**)  Supplementary Data 4
Genes (19): ARHGAP32, APC, ASCC3, LNPEP, ACSL5, RANBP10, DDX3X, AFF4, LRP6, NR5A2, CBL, CELSR1, ARHGAP21, AKAP13, APOB, AFF1, AKAP11, COL5A2, AHNAK

Column: 41467_2020_15126_MOESM7_ESM.xlsx-GF_vs_Lp-Unnamed_9
Caption: enriched, as well as posttranslational modifications important for epithelial integrity. (Fig. 3a–c, Supplementary Data **4**)  Supplementary Data 4
Genes (20): LRP6, ASH1L, ARHGEF12, ANK3, KANK2, COL6A3, RNASEL, ALPP, ADAM10, AGO2, APOB, ARHGAP35, MAPK8IP3, SCD, AKAP13, APC, AKAP11, EP300, AFG3L2, CERS6

Column: 41467_2020_15126_MOESM7_ESM.xlsx-GF_vs_Lp-Unnamed_10
Caption: enriched, as well as posttranslational modifications important for epithelial integrity. (Fig. 3a–c, Supplementary Data **4**)  Supplementary Data 4
Genes (19): ATP1A1, MED13, PALS1, RPTOR, ARHGAP35, AGO2, CLDN2, DCHS1, AKAP13, ANO1, EP400, SLC10A2, ANK3, MET, ADCY5, APOB, ARRB1, AHNAK, CBL

Column: 41467_2020_15126_MOESM7_ESM.xlsx-GF_vs_Lp-Unnamed_11
Caption: enriched, as well as posttranslational modifications important for epithelial integrity. (Fig. 3a–c, Supplementary Data **4**)  Supplementary Data 4
Genes (17): DDX3X, ARID2, MYO9B, ATP7A, ATP1A1, AKAP13, ADCY6, KITLG, CC2D1A, MTHFR, BID, ARHGEF12, ANK3, ANPEP, EP300, AP3B1, MYC

Column: 41467_2020_15126_MOESM7_ESM.xlsx-GF_vs_Lp-Unnamed_12
Caption: enriched, as well as posttranslational modifications important for epithelial integrity. (Fig. 3a–c, Supplementary Data **4**)  Supplementary Data 4
Genes (20): CLDN2, ANPEP, APC, ALG10, BCL2L2, KMT2A, ANK3, ANKLE2, AP3D1, EXPH5, AFF1, ANO1, BRPF1, PLCE1, BACH1, NBEA, CBL, AFDN, ARRB1, PARP14

Column: 41467_2020_15126_MOESM7_ESM.xlsx-GF_vs_Lp-Unnamed_13
Caption: enriched, as well as posttranslational modifications important for epithelial integrity. (Fig. 3a–c, Supplementary Data **4**)  Supplementary Data 4
Genes (19): CERS6, BMPR2, PFKFB2, EXTL3, APC, ANK3, EFNB2, PRKG2, RAC1, ASH1L, LBH, AFF4, CBL, ARCN1, DCHS1, CA8, ANO1, APOB, AFF1

Column: 41467_2020_15126_MOESM7_ESM.xlsx-GF_vs_Lp-Unnamed_14
Caption: enriched, as well as posttranslational modifications important for epithelial integrity. (Fig. 3a–c, Supplementary Data **4**)  Supplementary Data 4
Genes (18): EP300, ARAP1, PIK3C2A, ARHGAP35, EFNB2, CLOCK, APOB, CBL, CAMK2B, MET, ATP2B4, ANK3, FAT4, RAC1, ANPEP, RREB1, AFF4, AFG3L2

Column: 41467_2020_15126_MOESM7_ESM.xlsx-GF_vs_Lp-Unnamed_15
Caption: enriched, as well as posttranslational modifications important for epithelial integrity. (Fig. 3a–c, Supplementary Data **4**)  Supplementary Data 4
Genes (19): APC, AGO2, USP8, ATP7A, ARFGEF1, EP400, EXPH5, DCAF1, CERT1, CCN3, ARCN1, ARHGEF12, FGFR2, MYC, CBL, SEC16A, AFG3L2, PIK3C2B, ANKLE2

Column: 41467_2020_15126_MOESM7_ESM.xlsx-GF_vs_Lp-Unnamed_16
Caption: enriched, as well as posttranslational modifications important for epithelial integrity. (Fig. 3a–c, Supplementary Data **4**)  Supplementary Data 4
Genes (20): ARHGEF12, CC2D1A, ANPEP, SLMAP, CSPG4, AHNAK, ARHGAP32, DDX3X, AGO2, APOB, ARHGAP21, ARID2, ARAP1, ARHGAP12, PKD1, FLNB, CDAN1, NPAT, ATXN1L, FAT1

Column: 41467_2020_15126_MOESM7_ESM.xlsx-GF_vs_Lp-Unnamed_17
Caption: enriched, as well as posttranslational modifications important for epithelial integrity. (Fig. 3a–c, Supplementary Data **4**)  Supplementary Data 4
Genes (21): ARHGEF12, ARHGAP35, DMXL1, CDAN1, ATXN7, ARRB1, ARFGEF1, DAGLB, CDK5RAP1, ARHGAP21, APC, NR3C1, PPARG, ARAP1, FLNB, HERC1, ATP1A1, FAT4, AHNAK, AKAP11, SPTBN1

Column: 41467_2020_15126_MOESM7_ESM.xlsx-GF_vs_Lp-Unnamed_18
Caption: enriched, as well as posttranslational modifications important for epithelial integrity. (Fig. 3a–c, Supplementary Data **4**)  Supplementary Data 4
Genes (21): AKAP11, PRKAA1, ARHGAP35, PBX1, SYTL2, BACH1, AKAP13, CHD3, DUSP16, APOB, ARHGAP12, ASCC3, DHRS3, FGFR2, GLRX, ARHGAP32, ATP2B4, KAT6A, CERS6, ARRB1, ARHGAP5

Column: 41467_2020_15126_MOESM7_ESM.xlsx-GF_vs_Lp-Unnamed_19
Caption: enriched, as well as posttranslational modifications important for epithelial integrity. (Fig. 3a–c, Supplementary Data **4**)  Supplementary Data 4
Genes (21): ARHGAP21, ENTPD5, ASH1L, ARHGAP35, ARID2, APOL6, KDM1A, AKAP13, FLNB, PRKD3, BAZ2A, COL5A2, EFNB2, ATP7A, ASCC3, PPARG, ALG10, CIC, JMJD1C, ARHGEF12, USP8

Column: 41467_2020_15126_MOESM7_ESM.xlsx-GF_vs_Lp-Unnamed_20
Caption: enriched, as well as posttranslational modifications important for epithelial integrity. (Fig. 3a–c, Supplementary Data **4**)  Supplementary Data 4
Genes (17): PRKAA1, BID, ATXN7, CERT1, ARHGAP32, ATP7A, DCHS1, ALG10, ARHGAP5, ALPP, EP300, FNDC3A, ARHGEF17, KAT6A, ASCC3, RAC1, LIPE

Column: 41467_2020_15126_MOESM7_ESM.xlsx-GF_vs_Lp-Unnamed_21
Caption: enriched, as well as posttranslational modifications important for epithelial integrity. (Fig. 3a–c, Supplementary Data **4**)  Supplementary Data 4
Genes (20): ALPP, BCL2L2, FGD6, FAT1, ANK3, REV3L, KITLG, ARCN1, LPIN2, COL5A2, ASH1L, RPTOR, BCHE, ARID2, GAL3ST1, DHRS3, BID, ARHGAP35, BMP3, ARHGEF17
